Paper: PMC5775402
Source: Rummagene, which extracts columns of genes from supplementary tables. Genes are given as human symbols even where the study used another organism, and not in the table's order.

Column: cddis2017489x11.xlsx-Supp_Table_2-Unnamed_5
Caption: Click here for additional data file
Genes (139): ACADL ACADVL ACO1 ACTR2 ACYP2 ADSS2 AHSG AKR1B1 ALDH1A1 ALDH1L1 ANK3 ANPEP ANXA1 APEX1 APOA4 APOB APOE ARHGDIB ARL3 ARPC5 ATP5PD ATP6V1E1 ATXN10 BAG3 C3 C8A C8B CA3 CAMP CAVIN2 CFL1 CLU COL14A1 COL1A1 COL6A1 COTL1 CP CRYAB CSF1R CTSC CYB5A DAB2 DBN1 DCTN1 DES DPYSL3 EEF2 EFHD2 EGFR F13A1 F2 FERMT3 FGA FGB FGG G6PD GAB1 GMFB GPLD1 GPX3 GSN H4C14 HMOX1 IDH3A INMT ITGAM ITIH1 ITIH2 ITIH3 ITIH4 LAMA2 LGMN LRP1 LRSAM1 LTA4H LTF MACROH2A1 MLIP MPO MYBBP1A MYH4 MYL1 MYL11 MYO1B MYO1F NAP1L1 NAP1L4 NDE1 NONO OGN PC PDCD5 PDIA4 PDLIM1 PKM PLEC PLG PMP2 POSTN PPIB PRDX3 PSMA5 PSMB3 PSMD13 PTPN6 PVALB PYCARD RAB18 RAB6A RAC1 RANGAP1 RPL18 RPL4 RPL7A RPN2 RPS10 RPS4Y1 RTN1 S100A8 S100A9 SAA2-SAA4 SERPINA1 SERPINA3 SERPINB1 SERPINC1 SERPIND1 SERPINF2 SLC1A5 STRAP THBS1 TMT1A TNS3 TPPP3 TSG101 TTR TXNDC5 TXNRD1 UBC VASP

Column: cddis2017489x12.xlsx-Supp_Table_3-Unnamed_5
Caption: Click here for additional data file
Genes (169): ACAA2 ACADL ACADS ACAT2 ACO2 ACOX1 ACSL1 ADD3 AK3 AKR7A2 ALDH1L1 ALDH9A1 ALDOA ANK1 ANPEP ANXA2 AP2A1 AQP1 ASPH ATP2B1 ATP5F1A ATP5F1D ATP5PB ATP5PO BASP1 BSG CANX CAT CCT4 CCT5 CCT6A CD36 CHMP6 CKAP4 CLEC3B COPS7A COX7A2 CS CSRP1 CTNNA1 CYP2E1 DBI DCN DHRS1 DLST DPP4 DRG2 DYNLRB1 ECHS1 ECI1 EHD2 EHD4 EIF2S3 EIF3G ENO1 EPRS1 ERLIN2 ETFB FABP4 FASN FLOT1 FTL GDI2 GLUL GNAI2 GNAI3 GNG12 GPD1 GPD2 GPX4 GSTM5 GSTP1 GSTZ1 HADHB HIBADH HINT1 HK1 HSD17B7 HSP90AA1 HSPA4 HSPA9 HSPD1 IDH1 IDH3B IVD KIF5A KIF5B KIF5C LMNA LRP1 MAPRE1 MAT2B MBP ME1 MECP2 MIF MLEC MPP1 MTHFD1 MYO18A NDRG2 NDUFA10 NDUFV2 OGDH OXCT1 P4HA1 PABPC1 PC PCBP1 PCYOX1 PDHA1 PDLIM1 PDXK PEPD PGM1 PHGDH PICALM PLAA PPA1 PRELP PSMA2 PSMB5 PSMC1 PSMC5 PSMC6 PSMD12 PSMD9 PTPA PXN QDPR RAB1A RAB35 RAB8B RAN RANGAP1 RHOA RIDA RPS26 S100A13 S100A6 SAR1A SCP2 SDHA SEC22B SELENBP1 SGCD SH3BGRL3 SLC1A5 SLC25A4 SLC25A5 SLC27A1 SLC4A1 SNTB1 SPTA1 SPTB SRM SUGT1 SYNCRIP THOP1 TMT1A TWF1 TXN UQCRC1 UQCRC2 USP14 VAT1 VBP1 XPNPEP1 YARS1

Column: cddis2017489x10.xlsx-Supp_Table_1-Unnamed_5
Caption: Click here for additional data file
Genes (958): AACS AAK1 AARS1 ABAT ABCB1 ACAA2 ACADL ACADS ACADVL ACAT1 ACAT2 ACE ACLY ACO1 ACO2 ACOT7 ACOX1 ACSL1 ACTG1 ACTL6A ACTN1 ACTN4 ACTR10 ACTR1B ACTR2 ACTR3 ACYP1 ACYP2 ADAM10 ADD1 ADD2 ADD3 ADIPOQ ADSS2 AEBP1 AGRN AGT AHNAK AHNAK2 AHSA1 AHSG AIFM1 AK1 AK3 AKAP12 AKR1A1 AKR1B1 AKR7A2 ALB ALDH1A1 ALDH1L1 ALDH2 ALDH6A1 ALDH7A1 ALDH9A1 ALDOA ALDOC ALOX15 ANK1 ANK3 ANPEP ANXA1 ANXA11 ANXA2 ANXA3 ANXA4 ANXA5 ANXA7 AOC3 AP2A1 AP2A2 APEX1 APOA1 APOA4 APOB APOD APOE AQP1 ARF3 ARF5 ARF6 ARHGDIA ARHGDIB ARL3 ARL8A ARPC2 ARPC3 ARPC5 ART3 ASNS ASPH ASPN ASRGL1 ATG4B ATIC ATL3 ATP1A1 ATP1A2 ATP1A3 ATP1B1 ATP2A2 ATP2B1 ATP2B2 ATP5F1A ATP5F1B ATP5F1D ATP5PB ATP5PD ATP5PO ATP6V1A ATP6V1B2 ATP6V1C1 ATP6V1E1 ATP6V1G1 ATP6V1H ATXN10 AVIL AZGP1 BAG3 BASP1 BCAM BCAS1 BCAT1 BGN BLMH BSG C1QBP C3 C5 C8A C8B C8G CA1 CA2 CA3 CACYBP CAD CADM4 CALB2 CALHM5 CALR CAMK2G CAMP CAND1 CANX CAPG CAPN1 CAPN2 CAPNS1 CAPZB CAST CAT CAV1 CAVIN1 CAVIN2 CAVIN3 CBR1 CBR3 CBX3 CCT2 CCT3 CCT4 CCT5 CCT6A CCT7 CCT8 CD36 CD81 CD82 CDA CDC42EP4 CDH1 CDH19 CDS2 CEND1 CES1 CFH CFI CFL1 CFL2 CHL1 CHMP4B CHMP6 CKAP4 CKAP5 CKB CKM CLASP2 CLEC3B CLIC1 CLIP2 CLTC CLU CMA1 CMPK1 CNDP2 CNN1 CNN3 CNP CNTF CNTN1 COL12A1 COL14A1 COL15A1 COL1A1 COL1A2 COL28A1 COL6A1 COL6A2 COL6A3 COL6A5 COMT COPB1 COPB2 COPE COPG1 COPS4 COPS7A CORO1C COTL1 COX5A COX7A2 CP CPA3 CPN2 CPNE3 CPNE6 CRMP1 CRYAB CS CSF1R CSRP1 CTNNA1 CTNNA3 CTNNB1 CTNND1 CTSB CTSC CTSD CYB5A CYFIP1 CYP2E1 CYRIB DAB2 DAG1 DBI DBN1 DBNL DCN DCTN1 DCTN2 DDAH1 DDAH2 DDB1 DDOST DDT DDX39B DDX3X DDX5 DES DHRS1 DHX15 DLAT DLD DLST DMD DNAJB2 DNAJC13 DNM1 DNM1L DNM2 DNM3 DPEP1 DPP3 DPP4 DPYSL3 DPYSL5 DRG2 DRP2 DSTN DTNA DUSP15 DUSP3 DYNC1H1 DYNC1LI1 DYNLL2 DYNLRB1 ECHS1 ECI1 EEF1A1 EEF1A2 EEF1B2 EEF1D EEF2 EFHD2 EGFR EHD1 EHD2 EHD3 EHD4 EIF2S1 EIF2S3 EIF3C EIF3G EIF4A1 EIF4A2 EIF4G1 ENDOD1 ENO1 ENO2 ENO3 ENTPD2 EPB41L2 EPRS1 EPS15L1 EPX ERLIN2 ERP29 ESD ESYT1 ESYT2 ETFA ETFB F13A1 F2 FABP4 FABP5 FAM114A1 FASN FBXO2 FDPS FERMT2 FERMT3 FGA FGB FGG FH FKBP1A FKBP4 FLNA FLNB FLOT1 FLOT2 FMNL2 FNTA FSCN1 FTH1 FTL G6PD GAB1 GANAB GATM GBP2 GC GDA GDI1 GDI2 GJC3 GLIPR2 GLO1 GLOD4 GLRX3 GLUD1 GLUL GMFB GNAI2 GNAI3 GNAO1 GNAQ GNB1 GNB2 GNG12 GNG2 GOT1 GOT2 GPD1 GPD2 GPI GPLD1 GPX3 GPX4 GRHPR GSN GSTM1 GSTM3 GSTM5 GSTP1 GSTZ1 GYG1 H1-0 H1-3 H2BC13 HACD3 HADHA HADHB HARS1 HDHD2 HDLBP HEBP2 HIBADH HINT1 HK1 HMGCS1 HMGCS2 HMOX1 HNRNPA2B1 HNRNPAB HNRNPC HNRNPF HNRNPH1 HNRNPK HNRNPM HNRNPU HP HPCAL1 HPRT1 HPX HSD17B10 HSD17B7 HSP90AA1 HSP90AB1 HSP90B1 HSPA12A HSPA1L HSPA4 HSPA4L HSPA5 HSPA8 HSPA9 HSPB1 HSPD1 HSPE1 HSPG2 HSPH1 HYOU1 IDH1 IDH2 IDH3A IDH3B IDI1 ILK IMMT INA INMT INPP1 IQGAP1 IQGAP2 ISLR ITGA6 ITGA7 ITGAM ITGB1 ITGB2 ITIH1 ITIH2 ITIH3 ITIH4 ITIH5 ITPR3 IVD JAM3 JUP KANK4 KHSRP KIF13B KIF1A KIF21A KIF2A KIF5A KIF5B KIF5C KLC1 KPNB1 KRT1 KRT16 KRT5 KRT78 L1CAM LAMA2 LAMA4 LAMA5 LAMB1 LAMB2 LAMC1 LANCL1 LAP3 LASP1 LCP1 LDHA LDHB LGI3 LGMN LIMCH1 LIMS1 LMNA LMNB1 LRP1 LRSAM1 LSP1 LTA4H LTF LUM LXN LZIC MACROH2A1 MAG MAP1A MAP1B MAP4 MAP6 MAP7D2 MAPK1 MAPK3 MAPRE1 MAT2A MAT2B MBP MCAM MDH1 MDH2 ME1 MECP2 MIF MLEC MLIP MME MPI MPO MPP1 MPZ MSN MTAP MTCH2 MTHFD1 MTPN MVP MYBBP1A MYH10 MYH14 MYH4 MYH9 MYL1 MYL11 MYL6 MYLK MYO18A MYO1B MYO1C MYO1D MYO1F MYO5A NAALAD2 NACA NAP1L1 NAP1L4 NAPA NAPB NAPG NARS1 NCAM1 NDE1 NDRG1 NDRG2 NDUFA10 NDUFA9 NDUFB10 NDUFS1 NDUFS3 NDUFV2 NEFH NEFL NEK7 NIBAN2 NID1 NID2 NOL3 NONO NPEPPS NPM1 NSF NSFL1C NUCB1 NUCB2 NUCLEOLIN OAT OGDH OGN OLA1 OXCT1 OXR1 P4HA1 P4HB PABPC1 PACSIN1 PACSIN2 PADI2 PAFAH1B1 PAICS PAK2 PALM PARK7 PC PCBP1 PCYOX1 PDCD5 PDCD6IP PDHA1 PDHB PDIA3 PDIA4 PDLIM1 PDLIM5 PDLIM7 PDXK PEA15 PEBP1 PEPD PFDN2 PFKM PFKP PFN1 PGAM1 PGD PGK1 PGLS PGM1 PGM2L1 PGRMC1 PHB1 PHB2 PHF24 PHGDH PI16 PICALM PIP4K2A PITPNA PKM PLAA PLCB1 PLCB3 PLEC PLEKHA4 PLEKHB1 PLG PLIN1 PLIN3 PLP1 PLPBP PLS3 PMP2 PNP POR POSTN PPA1 PPIA PPIB PPM1A PPP1R7 PPP2CA PPP2R1A PPP2R2A PPP3CA PPP3R1 PRDX1 PRDX2 PRDX3 PRDX5 PRDX6 PRELP PREP PRKAR2A PRKAR2B PRKCA PRPH PRSS3 PRX PSMA2 PSMA4 PSMA5 PSMA6 PSMA7 PSMB1 PSMB3 PSMB4 PSMB5 PSMC1 PSMC2 PSMC3 PSMC5 PSMC6 PSMD11 PSMD12 PSMD13 PSMD2 PSMD3 PSMD5 PSMD6 PSMD9 PSME1 PTBP1 PTPA PTPN6 PURB PVALB PXN PYCARD PYGB PYGM QDPR QSOX1 RAB10 RAB11B RAB14 RAB18 RAB1A RAB1B RAB21 RAB2A RAB35 RAB5A RAB5B RAB5C RAB6A RAB7A RAB8B RAC1 RACK1 RALA RAN RANGAP1 RAP1A RAP1B RAP1GDS1 RBM3 RCN1 RDX REEP5 RHOA RHOG RIDA RNH1 RPIA RPL10 RPL11 RPL12 RPL14 RPL15 RPL18 RPL19 RPL3 RPL4 RPL5 RPL6 RPL7 RPL7A RPLP0 RPLP2 RPN1 RPN2 RPS10 RPS14 RPS18 RPS19 RPS20 RPS26 RPS3 RPS4Y1 RPS5 RPS8 RPSA RTKN RTN1 RTN4 RTRAF RUFY3 RUVBL1 RUVBL2 S100A10 S100A13 S100A6 S100A8 S100A9 S100B SAA2-SAA4 SAMHD1 SAR1A SCCPDH SCN7A SCP2 SCRN1 SDHA SEC22B SEC23A SEC31A SEC61B SELENBP1 SEPTIN11 SEPTIN7 SEPTIN8 SEPTIN9 SERBP1 SERPINB1 SERPINB6 SERPINC1 SERPIND1 SERPINF2 SERPING1 SERPINH1 SFPQ SFXN3 SGCB SGCD SH3BGRL SH3BGRL3 SH3GL1 SH3GL2 SH3GLB2 SIRT2 SKP1 SLC16A1 SLC1A5 SLC25A12 SLC25A3 SLC25A4 SLC25A5 SLC27A1 SLC3A2 SLC44A2 SLC4A1 SMTN SNAP25 SNCA SNCG SND1 SNRNP200 SNRPD2 SNTA1 SNTB1 SNTB2 SNX2 SNX5 SPR SPTA1 SPTB SPTBN1 SRM SRSF2 SSB ST13 STAT1 STAT3 STEAP4 STIP1 STK39 STMN1 STOM STRAP STX12 STX7 STXBP1 SUB1 SUCLA2 SUGT1 SULT4A1 SUSD2 SYNCRIP SYNJ1 SYNM TAGLN TAGLN2 TAGLN3 TALDO1 TARDBP TBCA TBCD TCP1 TGFBI TGM2 THBS1 THOP1 THY1 TIMM50 TJP1 TJP2 TKT TLN1 TLN2 TMED10 TMEM43 TMOD1 TMOD2 TMPO TMT1A TNS1 TNS3 TPD52L2 TPI1 TPPP3 TPT1 TRAP1 TRIM28 TSG101 TTR TUBA4A TUBB TUBB2A TUBB3 TUBB4A TUBB4B TWF1 TXN TXNDC5 TXNRD1 UBA1 UBA2 UBC UBE2K UBE2V1 UBQLN1 UCHL1 UGP2 UQCRC1 UQCRC2 USP14 USP5 UTRN VARS1 VASP VAT1 VAT1L VBP1 VCL VCP VDAC1 VDAC2 VDAC3 VIM VPS26A VPS35 VSNL1 VTN VWA1 VWA5A WARS1 WBP2 WDR1 XDH XPNPEP1 XPO1 YARS1 YBX1 YWHAB YWHAE YWHAG YWHAH YWHAQ YWHAZ ZYX
